Gene lists read by software from the paper's tables and supplementary files (Rummagene). Names were converted to human gene symbols, whatever the organism studied; row order is not kept.

Genes (30): IGF2, IGF2R, PIK3CB, IGF1, PIK3CA, FOXO3, FOXO4, IRS4, PIK3C2G, PIK3CD, IRS1, PIK3CG, AKT1, IRS2, FOXO6, PIK3R1, IGF1R, AKT2, PDPK1, PIK3C2A, PIK3R2, PIK3C2B, PIK3R5, AKT3, PIK3C3, PIK3R6, PIK3R3, INSR, FOXO1, PIK3R4
Column: 12864_2021_8222_MOESM3_ESM.xlsx-S_tab_4_a_Foxo_pathway_genes-Unnamed_1; 12864_2021_8222_MOESM3_ESM.xlsx-S_tab_4_b_Amphioxus_transcripts-Unnamed_2
Caption: of IGF, IGFR, IRS, PDPK, Akt, and FOXO in our muscle transcriptome (Additional file **3**)  Additional file 3

Genes (14): PIK3CD, PIK3C2B, PIK3C2G, PIK3R6, PIK3C3, PIK3R2, PIK3R1, PIK3R4, PIK3R5, PIK3C2A, PIK3CA, PIK3CG, PIK3R3, PIK3CB
Column: 12864_2021_8222_MOESM3_ESM.xlsx-S_tab_5_Pi3K_synteny-Unnamed_2
Caption: of IGF, IGFR, IRS, PDPK, Akt, and FOXO in our muscle transcriptome (Additional file **3**)  Additional file 3

Genes (44): SESN1, SCAF4, ME1, TENT5D, TMEM39A, NOX5, SYNJ1, RUNX3, FAM76A, NOX4, WASF1, VGLL2, VGLL3, SMS, WASF2, CDC50A, NOX1, WASF3, CLIC3, STXBP5, RCAN1, BCKDHB, RUNX2, SYNJ2, TENT5B, ARFGEF3, SCAF8, SESN3, RCAN3, CLIC6, NOX3, VGLL1, TENT5C, FAM76B, CLIC2, STXBP5L, TMEM39B, SESN2, RCAN2, ITGB1BP2, ME3, TENT5A, CLIC4, RUNX1
Column: 12864_2021_8222_MOESM3_ESM.xlsx-S_tab_6_FOXO_synteny-Unnamed_2
Caption: of IGF, IGFR, IRS, PDPK, Akt, and FOXO in our muscle transcriptome (Additional file **3**)  Additional file 3

Genes (31): SMS, TRPC4, POU3F3, LPAR6, SYNJ1, FAM76B, TUBA3C, CYSLTR2, CDX2, RUNX1, WASF3, TMEM39A, LRCH1, CCNA1, SCAF4, RCAN1, UTP14C, FHL2, STXBP5L, TBX15, NOX5, ELF3, SCML2, ME3, VGLL3, NOX4, SESN3, FOXO1, CLIC6, ELF1, TENT5C
Column: 12864_2021_8222_MOESM3_ESM.xlsx-S_tab_6_FOXO_synteny-Unnamed_6
Caption: of IGF, IGFR, IRS, PDPK, Akt, and FOXO in our muscle transcriptome (Additional file **3**)  Additional file 3

Genes (34): SYNJ2, CDC50A, RRAGD, TAAR5, RSPH3, TAAR2, RCAN2, NOX3, GRIK2, ME1, SCAF8, WASF1, TAAR1, ARFGEF3, PRDM13, TBX18, STXBP5, TAAR6, ABCB10, FOXO3, TAAR8, VGLL2, SCML4, CLIC1, TUBA3C, RUNX2, SESN1, FIG4, POU3F2, SNX3, TENT5A, BCKDHB, FHL5, TAAR9
Column: 12864_2021_8222_MOESM3_ESM.xlsx-S_tab_6_FOXO_synteny-Unnamed_9
Caption: of IGF, IGFR, IRS, PDPK, Akt, and FOXO in our muscle transcriptome (Additional file **3**)  Additional file 3

Genes (33): TEX11, WASF2, TENT5B, TENT5D, ELF1, ITGB1BP2, CLIC2, CLIC4, SNX12, TRPC5, TMEM39B, TBX22, TENT5C, SESN2, RCAN3, FAM76A, CYSLTR1, CDX2, SCML2, RRAGB, NOX1, RRAGA, FOXO4, LRCH2, RUNX3, ELF4, UTP14C, CCNA2, ELF2, POU3F4, CDX4, LPAR4, VGLL1
Column: 12864_2021_8222_MOESM3_ESM.xlsx-S_tab_6_FOXO_synteny-Unnamed_12
Caption: of IGF, IGFR, IRS, PDPK, Akt, and FOXO in our muscle transcriptome (Additional file **3**)  Additional file 3

Genes (35): FAM76A, WASF2, VGLL2, ME3, RUNX1, BCKDHB, TMEM39B, FAM76B, SCAF4, RUNX3, CLIC4, SYNJ2, STXBP5L, RCAN1, WASF1, NOX4, RCAN3, SESN3, RCAN2, SESN2, STXBP5, UTP14C, CLIC6, TENT5C, CLIC3, SYNJ1, CDC50A, WASF3, ME1, RUNX2, TENT5B, VGLL3, TMEM39A, SCAF8, TENT5A
Column: 12864_2021_8222_MOESM3_ESM.xlsx-S_tab_6_FOXO_synteny-Unnamed_14
Caption: of IGF, IGFR, IRS, PDPK, Akt, and FOXO in our muscle transcriptome (Additional file **3**)  Additional file 3

Genes (30): RUNX3, SMS, UTP14A, PGLYRP4, FAM76A, FHL3, ELF3, ITGB1BP2, WASF2, ABCB10, GRIK3, TMEM39B, CDX1, NOX1, PGLYRP3, SCMH1, TBX15, CLIC2, CLIC4, SESN2, TENT5B, ANGPTL1, VGLL1, POU3F2, ARFGEF3, POU3F1, TENT5D, RRAGC, RCAN3, FOXO6
Column: 12864_2021_8222_MOESM3_ESM.xlsx-S_tab_6_FOXO_synteny-Unnamed_15
Caption: of IGF, IGFR, IRS, PDPK, Akt, and FOXO in our muscle transcriptome (Additional file **3**)  Additional file 3

Paper: PMC8805411
